Paper: PMC7291649
Gene lists read by software from the paper's tables and supplementary files (Rummagene). Names were converted to human gene symbols, whatever the organism studied; row order is not kept.

Column: ol-20-01-0551.nxml--Gene
Caption: method (21) with GAPDH as an internal control. The primer sequences are listed in **Table I**  Primer sequences used for RT-qPCR analysisGAPDHSPAG6LC3Beclin1ATG5ATG7
Genes (5): ATG5, SPAG6, MAP1LC3A, GAPDH, ATG7
